Paper: PMC10545765
Source: Rummagene, which extracts columns of genes from supplementary tables. Genes are given as human symbols even where the study used another organism, and not in the table's order.

Column: 41431_2023_Article_1423.nxml--Gene
Genes (14): ATM, BLM, BRCA2, BUB1B, CHEK2, DICER1, MITF, MUTYH, NF1, RAD51C, RECQL4, SDHA, SMARCA4, WT1
